Source: Rummagene, which extracts columns of genes from supplementary tables. Genes are given as human symbols even where the study used another organism, and not in the table's order.

Genes (9): ATP2A2 CASQ2 CDH2 GJA1 MYH6 MYH7 RYR2 TNNI3 TNNT2
Column: fcvm-09-993310.nxml--Unnamed_0
Caption: to stretch. p-values for all comparisons of the gene expression data are shown in **Table 2**  Gene expression with stretchMYH7MYH6RYR2CASQ2CDH2ATP2A2Actn2GJA1TNNI3TNNT2

Paper: PMC9744115
